Source: Rummagene, which extracts columns of genes from supplementary tables. Genes are given as human symbols even where the study used another organism, and not in the table's order.

Genes (35): WNT4, MFAP2, RASGEF1B, CDK6, FGFR4, TULP4, SLC35D2, ERC2, ILRUN, FBXW11, TNS3, PTCH1, EZH2, LCORL, EXOC6B, ASTN2, CPED1, CMSS1, OSR1, PKIA, PLCD1, DYSF, FAF1, H2AC8, CFAP299, HHIP, NPM1, PLAG1, C8orf34, ANKS1A, LRBA, ZBTB38, AMZ1, EML4, SLC30A10
Column: zjae002.nxml-Table_1A-Unnamed_2

Genes (32): DDHD1, MYOF, AP3D1, KDM2A, AGBL1, ASPSCR1, CCDC91, ATAD5, CBFA2T2, CCND2, CABLES1, EYA2, PIP4K2B, IGF1R, ERC1, EPC1, DNMT3B, SOX9, SERPINA1, FRS2, MRTFB, ARHGEF40, KLHL42, PIP4K2A, GDF5, SOX5, KCNJ15, ETNK1, LRP5, CRADD, TBX4, MARK3
Column: zjae002.nxml-Table_1B-Unnamed_2

Genes (67): DDHD1, CABLES1, MYOF, CCDC91, FAF1, RASGEF1B, KLHL42, ATAD5, TULP4, CRADD, ANKS1A, KDM2A, C8orf34, PIP4K2B, DYSF, OSR1, SLC35D2, MFAP2, MRTFB, ASPSCR1, SOX5, TBX4, FBXW11, WNT4, CFAP299, LRBA, SOX9, EML4, ERC1, ASTN2, ARHGEF40, IGF1R, PKIA, FRS2, NPM1, PLCD1, LCORL, TNS3, AP3D1, SLC30A10, EXOC6B, CBFA2T2, FGFR4, HHIP, H2AC8, PLAG1, CMSS1, GDF5, MARK3, CDK6, ZBTB38, ERC2, AMZ1, SERPINA1, EZH2, KCNJ15, DNMT3B, CCND2, EPC1, AGBL1, LRP5, ETNK1, EYA2, CPED1, PTCH1, ILRUN, PIP4K2A
Column: Supplementary_Tables_Rev_zjae002.xlsx-Table_S2-Unnamed_6; Supplementary_Tables_Rev_zjae002.xlsx-Table_S3-Unnamed_5

Genes (1766): TOB1, MAFB, PSMC2, SOX1, ITGA8, SLC4A10, GPNMB, CRB1, ARL6, SIRT1, MUSTN1, HOXD10, CLEC3A, NR1D2, NFIC, HOXB1, DLGAP4, TGIF1, STATH, COL1A1, AMELX, EPHB2, ALDH1A3, HOXC9, CEACAM1, NACC2, UFD1, SHH, PDGFRA, FLVCR1, GSX2, DNMT3A, MYOD1, MMP16, SMAD4, HSF4, PSMB8, CTNNA1, FZD3, SLC39A13, RUNX2, PSMD8, IGF2, NRIP1, UBB, ZFP42, SOS1, FASLG, SIX5, PAX2, PTK7, AKAP13, INTU, IRF9, LIMD1, TAL1, TNNI1, NEUROG3, ENPP1, RBPJL, PSMA1, COL19A1, GPR4, HOXC8, EPHB1, KDM6A, RTN4, ARID3B, C2CD3, COL12A1, ARL13B, FOXN3, LAMA1, HDAC7, HMX2, CC2D1A, SLC26A2, CYP7B1, MYBL1, TLE3, HOXB3, AHR, TWIST2, NFIB, SAFB, INSR, EIF6, PLEKHA1, MGP, RSL1D1, PHB2, NDN, MAX, CREB3L3, SOSTDC1, SETDB2, AKT1, AGT, DDRGK1, MYEF2, PSMD2, DVL2, TRADD, ZNF335, VDR, PRKCI, ETV5, IBSP, TREX1, CLDN18, MYF5, ADAMTS1, TRPS1, WT1, CHI3L1, SDC1, FOXP1, SMAD2, ZFPM2, SKI, DYRK1B, ADAMTS16, ZFPM1, CARF, MYCN, IFT57, CDX2, FHL1, CLEC5A, CBFB, ZNF239, BBS7, E2F3, VWA1, IL7, PRICKLE2, TREH, SRGN, ACD, HHIP, STX2, NR2F1, NR2C2, HEXB, TRIM16, BGLAP, ROBO2, TFAP4, SRC, RS1, ANO6, DDR2, SOX17, ZIC1, SRD5A1, RGN, WFIKKN1, WNT16, ALOX15, PITX2, JDP2, ACVR1, ALPL, SFPQ, CRYGB, ZFHX4, SOX8, YY1, PSMB6, WNT9A, PDGFB, PKDCC, NPPC, LTF, MTF1, NFATC3, FBXW7, AACS, PDGFRB, MICAL2, HESX1, EPHA2, CTSZ, NF2, PRMT5, NAB2, SMAD1, ZGPAT, PIP4K2A, ACTB, ZNF143, TOB2, DNAAF19, SP3, EYA1, CYP24A1, ZSCAN21, FZD7, NCOA2, MYO3A, LEP, AEBP2, PROM1, DKK1, TBXT, FOLR1, SULF1, SOX2, ADRB2, FSCN2, POU4F1, PRDM5, TULP3, PTK2B, PAPSS1, MYH7, RDH13, PSMC4, SOX21, SOX11, CLRN1, GAMT, CHD7, AGO1, PSMA4, ZFHX3, NOS3, ONECUT2, PRDM1, EPHB4, CAT, TULP1, PDZD7, STAT3, GPC3, PROP1, EGR2, YAP1, EVL, ATF6B, ZBTB16, NTN1, OSR2, FGF9, FEZF2, RDH10, HOXC11, EXT1, PSMC5, NPHP3, SMOC1, FUBP3, SLC35D1, NEUROD6, ETV2, GPLD1, CA2, RELA, SRSF6, IGF1, ETV6, SMARCD2, ZNF431, XBP1, KIAA1217, HGF, PEX7, LBX1, FBN2, CER1, IL17F, NEUROG2, ALOX15B, TBX4, CNTF, ADARB1, PTPN6, TBX2, NOTCH2, INHA, SPNS2, CDX4, TRIM24, MTOR, GNGT1, SMURF1, TP53, MYPOP, JUND, CHRNA9, AGTR2, PHB1, FZD4, DLG5, SPI1, HYAL3, CHD4, HDAC2, HOXD3, PGF, FGFR3, BTBD7, LIMS2, WNT9B, SARS1, RFX4, HOXC4, DMRT2, SFTPB, ACVR2B, SULT2B1, STRA6, SSBP3, SIX6, PROCR, IFT140, TLE1, AKNA, E2F1, NECTIN1, CYP26B1, RARG, E2F4, GRHL2, LAMA5, HOXA5, GNAT1, OLFM3, TIAM1, FOXJ1, CTSK, PAM16, BCAN, GAA, DYM, NR5A2, WNT2, HMX3, STRC, HDAC4, PSMD3, MFRP, SP1, FZD5, GATA1, FOXD1, OTOP1, PFN1, SPRY2, HOXA13, LFNG, ARRDC3, RAC1, POU4F2, RFX8, ADGRV1, NR4A2, CCL2, TP73, HRAS, TSKU, MEIS2, LRIG1, PHOSPHO1, COL3A1, FOSL2, RBM15, MKS1, NDRG4, BBX, SMARCC2, LRRFIP1, CCDC40, PTCD2, HES7, FOXP2, GSK3A, EFNA1, PSMB7, WNT7B, HOXA10, HDAC5, GGT7, HOXA9, SPARC, POLB, TIPARP, FRAS1, FGF10, GHRL, VANGL2, WHRN, BCR, IHH, NBR1, EN1, NFYC, PRDM15, FGFR2, MEGF11, FANCC, POU2F2, POU1F1, CREB3L2, FOXN4, SP5, CC2D1B, PDX1, SOST, MTA1, SDK2, TFAP2C, THRA, IGFBP4, FEZF1, PKD2, DLG1, ECM1, CFLAR, PAX8, TYROBP, TCF3, EFNB2, EXT2, THBS3, HMGN1, TP63, FOXF2, CHAD, IRX5, GATAD2B, PSMA6, PSMF1, COL11A1, MED1, KIT, MYOCD, DVL3, NKX6-2, MMP20, ARID5B, CEMP1, IGSF22, ZNF668, ZNF277, BATF, VANGL1, ASXL1, FAM20A, NEDD4, MYL3, COL27A1, BATF3, ATF6, DAG1, EREG, LMO2, WDR48, UCMA, COL13A1, HTR2B, LRRK1, RBPJ, HINFP, NKX3-1, HNF4G, ADAMTS4, DEAF1, MYLK2, KLF4, MAN2A1, CSRNP1, MRC2, HOXC13, TRIM45, SMAD3, DCN, SERPINE1, BMP10, IRX3, TUFT1, RBPMS2, PITX1, PSMD4, ROM1, FOXF1, ID2, PIM1, SMAD7, CSF1R, PLS3, PAM, GBX2, CAV1, SEMA3C, NPAS4, RFX3, USP1, BRAF, CLIC1, TCF4, MACROH2A2, FZD2, OSR1, KLHL3, ZEB1, RING1, CEP250, ATF4, CRY1, RPGRIP1, RYR1, LRRC17, EIF4A3, ADAMTS5, PPARGC1B, TFCP2, S1PR1, KL, GNAS, NCOA3, ALYREF, FLI1, DLC1, FOXL2, ANKRD6, ZNF395, DDX5, CCDC66, VEGFC, TRIOBP, ATP6V0A4, FBXO5, SMARCE1, ALX3, STAT1, LHX9, PAX9, POU4F3, MATN4, TEAD2, SBNO2, CD34, NDST1, ATP8A2, KDM5B, UBE4B, EZH2, HOXD9, TNN, SREBF1, GNAO1, VAX2, KRAS, MATN3, KLF1, DMRT1, NAB1, CMKLR1, WNT6, CUX2, ALX4, CYP27B1, ETV4, SYNCRIP, FASN, SORT1, NKX1-1, DDN, FGF6, RB1, BPNT2, P3H1, ARID1A, STAT5B, BAX, PSMA8, XIRP2, SCIN, SERPINB5, FZD9, ZNF692, CDSN, RARB, SNAI2, HOXB4, ACAN, TRPV4, MXD1, DNAH11, BMP3, BCL11A, SUZ12, RSPO3, HOXB13, PALB2, RORC, BMP4, GDF6, GSS, FGF4, TRPC4AP, C12orf57, ZMIZ1, MYO15A, CDON, DHX9, ACTC1, UQCC1, KLF6, HNF4A, LHX2, NKX2-1, KDF1, FOXO3, LAMB1, CREB3, RFX5, MN1, PSMA3, CITED2, CD44, TCF21, GCNT4, HOXB5, EDEM2, LOX, SIX3, CYTL1, MBD3, PTH1R, TGFBR3, MMP13, PSMD9, CTCF, KCNQ4, FOXE3, ADAM15, LITAF, CSF1, TRPM1, HSF5, GMNN, GATA4, SATB2, ABLIM1, XYLT1, SLITRK6, RAI1, TBPL1, SOD1, ASCL2, MMP14, GFRA4, MYC, BARX2, TDRD7, TBX19, EBF3, AMBN, RNF207, UBTF, SPIC, HNRNPC, FOXC2, MIXL1, ERRFI1, ARHGEF19, GTPBP4, EMX1, FOXS1, AR, NAGLU, PSMB11, SMARCC1, IFITM5, ISG15, ITGAX, ZNF536, TOX2, NFIA, BMP6, PTH, CCN2, TTC9, WFIKKN2, HOXB7, WNK4, PPP1R13L, CCN1, AP2B1, WDR72, SMO, DSPP, RP1, SP6, SSUH2, PLXNB1, GDPD2, PSMA2, PTN, MATN1, SACK1C, WDPCP, WASF2, PARD6A, PSME2, CHADL, ESR1, CCR1, JUN, IFT172, RAB33B, DMRT3, FOXA2, OVOL2, VENTX, HIRA, SFRP4, PSME3, PSMD5, ASGR2, TCOF1, ZBTB14, NKX1-2, FGF23, MAPK14, GPC4, RAB23, TBC1D20, ABL1, ATP6V1B1, JUNB, E2F7, ALDH1A2, ETS2, ZFAND5, GDF3, ASCL1, PCSK5, TGM2, PROX1, GPR68, GABPA, CAV3, SOX18, FOXK2, SDK1, ANXA2, HOXB9, TOP1, SNX19, SEMA7A, SCARA3, SAV1, RYK, KAZALD1, LRP4, TNFRSF11B, TMEM100, MAF, ETV1, LY6H, ZMPSTE24, KRT10, SNAI1, PENK, CIART, ACP5, GH1, GCNT1, SIX1, ZIC3, BCL2L11, RBMX, TBPL2, FGF16, MMP24, IRX2, HDAC6, DYNC2I1, SLC34A1, BMP1, PSMD13, RSPO2, TGFB3, FOXA1, COL18A1, TNF, MBL2, EHF, SAPCD2, FAT1, RASSF2, KRT2, WNT10B, TMEM64, MEGF8, RORB, ID4, MINPP1, BCL11B, CPB2, P2RX7, FAM20C, ERGIC3, MEF2A, CTNNB1, ZHX2, SYNPO2L, JAG2, ABI1, LEF1, MAFG, HLTF, ILK, GNA11, GLG1, KLF7, EGLN1, AHI1, KIF26B, SOX4, GMEB1, FGF8, VSX1, FOXQ1, MSX2, SNAI3, ZBTB7B, PATZ1, DNAAF1, KLF16, ZNF202, PDE6C, CSGALNACT1, SCN10A, ACVRL1, WDR19, KLK4, FANCD2, SGPL1, HIPK1, LRP5, DSCAM, DPF2, COL6A3, TSHZ1, EDA, COL11A2, TOX3, VCAN, HSF1, GBA1, TNFRSF11A, DMTF1, CARM1, TGFBR2, ELF4, HSPE1, GDF7, RRBP1, SULF2, ROR2, ATF3, HOXA1, GATA5, NR1H3, PAXIP1, LRIG3, MYO3B, CELA1, PRELP, E2F5, EGFR, HAND2, OLFM1, GREB1L, COL10A1, PTCH1, NKD1, HOXA2, HELT, NFATC4, TCF12, STK40, MDM2, CHRDL1, SLIT2, STIL, ESRRB, HOXC5, PSMB9, SNRNP200, HCCS, BMP7, REST, BMP8A, GLI3, FGFRL1, TFE3, NR1H4, ACTA2, COL8A1, JAG1, SSBP4, NHERF1, MYO5A, FOXI1, CABP4, TIFAB, WNT3A, FOXJ2, SUFU, INPPL1, SPRY1, SOBP, UNCX, SERPINH1, MEF2C, PTPN11, COL9A1, TGFBI, NKX6-1, WNT1, MYBPC2, HCN1, PSMB2, RPS6KA3, SLC39A1, BBS4, DCANP1, COL2A1, GPM6B, ANKRD1, SERPINB7, LEMD2, AQP1, ZNF22, GJB6, FMN1, ARSL, CXXC1, HEG1, HAPLN4, MAFA, RAX2, PML, ZNF148, ESR2, TMEM38B, ADAMTS12, POC1A, PSMD14, SCRIB, ASH1L, PAX6, SLC9B2, PSME1, TEAD4, PRKCH, PSMD1, TNFSF11, OBSL1, PTGS2, RBM39, NKX6-3, SEMA3A, DLX1, SMARCD3, SMURF2, COL8A2, FOSL1, FST, STOX1, TBX15, ERG, FBXW4, TGFB1, RFLNB, IGSF10, SHANK1, TFAP2B, CEBPG, AMER1, NLE1, EMX2, CTNNBIP1, HMGA2, PSEN1, NR6A1, PSMC6, NFATC1, BHLHE41, CLTC, LRRK2, SIX2, PSMA7, ARRB2, FJX1, ZNRF3, GATA6, GCFC2, ADAMTS7, AREG, ACSS2, CERT1, PSPC1, BCAR3, NFATC2, HOXD13, HOXD1, ITGA2, HEY1, LILRB1, IRF7, SCN5A, CPNE1, KCNIP3, PRDX1, SSBP2, SYK, CNMD, NOCT, GLI2, GJA1, IGFBP5, CDK4, MYL2, WNT10A, WWOX, GDF11, LIF, GNG5, FGFR1, LNPK, MMP2, PSMC3, TCF7L2, MAFK, SEMA4D, WNT2B, HNRNPU, GATA2, CDH2, BCOR, PKD1, DACT1, NEUROD1, HEYL, FIGNL1, ACP2, NONO, BASP1, DDR1, CUL3, NOG, ROR1, TIMP1, NTN4, BOC, ANKRD11, ZNF217, PRICKLE1, PIGU, PSMD10, ADM, RREB1, CRKL, EDAR, HEMGN, MYH7B, MEN1, MYBPC1, NRG1, BCAP29, MAP1LC3A, MYBPC3, COL1A2, SIRT6, NRG3, CCDC47, BAK1, KLF13, STIM1, CHRNA10, SALL1, MCPH1, HOXB2, LCTL, DLX2, MYBBP1A, ZBTB2, TLE5, YBX1, SLIT1, PSMB4, SLC38A10, LZTS2, CPE, TRAF6, SLC8A1, PER1, CNBD2, ITGB8, ITGA11, DCHS1, SHANK2, CREB1, MAP2K1, PRRX1, MYOM1, MATN2, RBM12, WNT3, HOXB6, MMP9, PIK3CA, ATP7A, LGR4, GDNF, TFEC, CEBPB, NFIL3, FOXE1, NFYA, RPE65, FLRT2, IRX4, IFT122, RPL38, CLEC3B, DLL1, ABR, PTEN, MIB1, CRX, NR2C1, RAX, PDGFD, COL5A2, CUL1, FTO, FGF7, PSMB1, PBX1, GNAT2, PHOX2B, POU2AF1, COL21A1, BATF2, CLEC11A, IRX1, GAS1, FGF1, TNNC1, SH3PXD2B, MFN2, NR3C1, IFT25, PPARA, DAB2, HAPLN2, ZBTB17, E2F8, BMPR2, DYNLRB1, PPARD, PAPSS2, SLC6A4, CHSY1, CDK9, HSF2, HYAL1, PTPRM, DLX5, INSM1, MTHFD1, ASXL2, IFI16, NF1, FHL2, WNT5A, FOXC1, THAP1, BSX, TNC, PTF1A, HPSE, NANOG, ZNF516, TPM1, IL6R, CDK6, ZNF746, CCM2L, LRP2, FSTL3, AAR2, TCF7, UMODL1, MYBL2, PIK3R1, CTC1, MYOM2, HTRA1, ASF1A, SHROOM2, NFE2, SMYD3, NEUROG1, PAPPA2, ZFHX2, NPNT, RYR2, NEUROD2, TTN, ETV7, PPARG, SLC40A1, NSD2, ST18, COL20A1, NR1H2, CRIP1, ACTA1, SMAD5, ACP4, SUCO, CTHRC1, COL6A2, KDM6B, ATP5F1B, ATOH8, CCL11, E2F2, EFEMP1, NRL, CREBBP, DSP, PSMB5, CCN3, PRKD1, CALB1, FBN1, TXLNG, ELK4, HSD17B4, HYAL2, CEBPA, TNNT2, CALCA, TWSG1, TCF15, TMEM176B, ITGB4, SFRP1, TAPT1, LHX3, HOXC6, NCOA6, MIGA2, EPB41L1, PRKRA, AQP3, AP2M1, MBTPS2, HOXC10, POU3F2, PSMA5, HES3, PDGFC, KDM2B, ZNF639, FRZB, HOXA6, APLP1, PARVA, DHRS3, TOPORS, GSC, FGF2, MZF1, PSMC1, TBL1XR1, CTNNA2, USH1C, MSX1, ELF3, HES2, DLL3, EIF2AK3, MYO7A, TWIST1, LOXL2, RORA, HOXA7, ADGRG6, MDFI, HES1, PKP2, AP2S1, TFAP2A, DDX21, THAP11, SCRT2, ACVR2A, FOXO1, NIPBL, FOSB, NKRF, SKIL, ANKH, DSCAML1, OTX2, SPAG4, TMED2, LRP6, RXRA, NR1D1, FOS, ROGDI, CEBPD, PHEX, ZKSCAN3, GDF5, BBS5, KLHL10, GLI1, THY1, PAFAH1B1, KREMEN1, CHST11, MEF2D, MACROH2A1, FZD1, HOXD8, RBP4, COCH, HAND1, IL6ST, COL9A2, NECTIN3, WWTR1, DLX4, ZHX3, ISL1, CELSR2, SETD2, ROMO1, MBTD1, TGFBR1, CTCFL, GREM1, TH, RPS6KA1, AP2A1, NKX2-6, PAXBP1, TRPM4, TENM3, NODAL, TGFB2, WNT5B, SEC24B, HAPLN3, FGF18, ID3, PRKX, VKORC1, ROBO1, HIF1A, SOX10, ITGA6, SYCP2, RFX2, MLLT3, ELF1, MKKS, DLL4, CREB3L1, ARG1, RFX1, BHLHE40, RFX6, CNNM4, OXCT1, INSIG1, NRP1, TBX3, MYOG, GCM1, PAX7, SP7, TPM4, ARID2, FRS2, PTCH2, CDC42, TMEM79, PLXNA1, DHX36, MYLK, HNRNPK, WNT4, EXTL1, ACTL6A, BSG, ALX1, H2AZ1, MFAP2, MAZ, FEM1B, TEAD1, RBBP4, DLX3, ANXA6, SLC25A25, SOX9, NPY2R, LHX8, VWA2, TBX20, BMPR1B, OSTF1, PGR, SPART, NCAN, TNFAIP3, NKX2-4, BCL2, TLE2, HAS2, SRF, NKX2-3, IFT80, NKX2-5, TBR1, ELK3, SIGLEC15, NHLH2, NSD1, TPH1, DVL1, MBD2, CHRD, ESRRA, MED12, MESP2, PSMD7, TNNI3, PAX1, SOX5, BMAL2, KLF8, PHLDA2, FOXG1, NKX2-8, TFAP2E, DGAT2, FUZ, ACAT1, DAAM1, SEMA6A, IFITM1, KLF10, GPC6, MYOM3, PSMD12, LECT2, TNMD, SNX10, EED, GZF1, SMPD3, MESP1, DNAJC13, PPARGC1A, NFS1, SREBF2, THRB, HOXA11, PROX2, VEGFA, HOXA3, TP53INP2, ESRP2, CITED1, E4F1, MAGI2, TAB1, ZBTB7A, CHRDL2, NTF4, HHAT, RDH14, AMTN, MAPK3, PAX3, HOXD11, FGR, MEX3C, LUM, ATP6AP1, COL7A1, SFRP2, SLC24A4, CDH11, ACTG2, IL20, POU2F3, BMPR1A, IRF8, AQP6, SMAD6, DDIT3, GAL, CEP290, TCFL5, KLK5, TEK, BMP8B, SOX6, COL6A1, HOXA4, MEIS1, GCNT3, FGD1, MITF, AXIN2, RFNG, STC1, EBP, ZNF750, GSX1, CHD2, SMARCB1, NEK8, TBX1, WNT7A, MED8, BMP2K, AUTS2, CTSH, MEOX2, AJAP1, TCAP, RHOA, ATOH1, SCAND1, HAPLN1, TRIP11, HOXD12, PSMB10, OMD, OXT, TMIE, PLXND1, SPP2, MUC1, CEBPZ, MSN, TLX1, PSMD6, NR4A3, POU2F1, AP2A2, NPR2, SLC44A4, GRHL3, PSMD11, PAX5, IL6, HLX, TLL1, MTHFD1L, HIPK2, AGTPBP1, COL14A1, GRK2, NPR3, RUNX3, BMAL1, GATA3, MYOC, KLF15, PTGER4, HOXB8, EBF2, PRKACA, FZD6, ASPN, SUN1, NOTCH1, SP2, MEPE, EVC, NLRC5, RFX7, IRF3, ID1, ODAM, TYMS, MAPK1, MAGED1, ASXL3, NFE2L3, GMEB2, DHH, EXOC4, PLAG1, COL5A1, ZNF281, CASR, UFL1, UCHL5, LEFTY1, RARA, RRAS2, ATRAID, OSTN, NRP2, PDLIM7, NUMA1, NPY1R, BTRC, WDR5, COMP, TAC1, NTRK2, EGR1, NPY5R, TMEM119, MAFF, MSGN1, PHACTR4, CREB3L4, IGFBP3, PLAAT3, SHANK3, FOXH1, EP300, ZNF385A, HPN, CLDN5, FOXN1, HEY2, SBDS, CDKN1C, PSME4, NFKB2, SND1, GRHL1, PDGFA, ZNF219, MEOX1, TXK, ENAM, TACSTD2, FOXP3, CELSR3, CSF3R, CAPN1, HDAC1, ELK1, MYF6, INSIG2, SIX4, LHX4, YY2, PTK2, HHEX, MYB, CEBPE, LRPAP1, WNT11, TBX5, NKX3-2, VIT, ACHE, STAT6, ETS1, KREMEN2, MLXIPL, SMARCA4, DMP1, DIO3, ATF2, PAX4, NR4A1, OTX1, PRPSAP2, ODAPH, ARNT2, PTHLH, ZBTB40, NELL1, DGCR6, SLIT3, CRB2, FIGLA, IARS1, SHOX2, WBP2, CDX1, ABI2, CELSR1, ERCC2, TRAPPC2, ENG, AHSG, SELENOM, IRF4, SPTLC2, RANBP3L, PERP, AKT3, FKBP1A, HES5, MYH6, SNORC, RPS15, AQP5, SERP1, BMP5, NME2, RIPPLY2, IFT52, PLOD3, RUNX1, BMP2, NFAT5, KLF5, FAT4, USP3, DLX6, PITX3, POR, DGCR2, CLOCK, EDN1, INHBA, MPIG6B, NRF1, PTPRC, SFN, TBP, SPP1, USH1G, OTOR, HOXD4, NKX2-2, FBXL15, IRF1, ELN, BBS2, DUOX2, PPIB, FREM1, PHF20, TSPAN12, PRDM4, SLC39A3, OVOL1, PDCD4, FBL
Column: Supplementary_Tables_Rev_zjae002.xlsx-Table_S4-Unnamed_3

Genes (1768): PSMD10, RBPJ, NEUROD6, TGFBR2, GNGT1, ELF1, HNRNPU, NDN, PRMT5, MIGA2, NCOA3, AMELX, ATF6B, NEUROG3, EGFR, SIX1, TULP3, PAX6, RPL38, WNT6, OLFM1, CAT, E2F5, PLOD3, EDA, MEF2D, ILK, AP2A2, BHLHE41, SETD2, PRICKLE2, PAXBP1, DVL3, MYO3A, DHX36, ROGDI, WNT7B, NEUROG1, SNX10, TAC1, RAB23, MKKS, EPHA2, CYP27B1, FRS2, IGSF10, ZNF217, VEGFC, ZNF385A, FGFR1, PSMD3, HYAL3, PFN1, IL6R, SOX21, DACT1, CRX, CHRNA10, ETV4, PSMD6, SSBP2, LILRB1, IRX4, NSD2, ZSCAN21, HOXB5, SDC1, CEBPG, PSMD11, VCAN, RORB, SBNO2, BCL11A, KLF8, BAX, TP53INP2, ROR1, FOXE1, CCDC39, ARID5B, GAMT, POU4F3, TWSG1, PTCD2, SLC24A4, COL1A2, MAF, C2CD3, SLC8A1, PDGFRA, HES2, LEMD2, FASN, PDCD4, LECT2, FGF10, GMEB1, WBP2, MYL3, MYO7A, VAX2, FOXO3, TRAF6, CREB3L2, PTGS2, COL5A2, NPHP3, ARID2, WFIKKN2, RNF207, HOXB1, THY1, RXRA, CUL3, GCNT4, AQP1, FZD2, KLF15, AKAP13, PTH, COL13A1, TWIST1, UBE4B, CLIC1, SUCO, FTO, HOXC10, MAFG, YY2, FBL, SPTLC2, NKRF, KLF4, EBP, ACP4, SACK1C, ROBO1, GLI2, FSCN2, DLGAP4, HOXB6, ESRP2, KLF6, GDF11, AMTN, CELSR3, ZFPM1, LHX3, SMARCC1, FOXO1, RDH13, MGP, ESRRA, TNNI3, CSGALNACT1, TFEC, AQP6, CCL2, TRPM4, MLXIPL, ACP2, SCRIB, ZNF746, RARB, ZBTB7A, SRF, AP2B1, OXT, SHROOM2, RBM39, COL5A1, FGF2, WNT16, RTN4, SLITRK6, PAX5, ONECUT2, MFN2, ATOH8, ZBTB14, SMAD5, RIPPLY2, DLX3, MYO3B, COL6A3, JAG1, HOXD10, HES3, FBXO5, MDFI, NEDD4, CAPN1, IGFBP4, WASF2, IFT25, COL8A2, ZNF239, EYA1, PTHLH, FOXN1, MTA1, MEF2B, UNCX, ZNF143, MED12, DNAAF1, MYH7B, NCAN, GPC6, NKX1-1, P3H1, COL8A1, EFNA1, IFT57, TPH1, IRF7, TNFRSF11A, HOXC9, ETV2, TNFSF11, BASP1, NR2C1, LRIG3, MEIS1, DNAH11, PROCR, BARX2, SMARCC2, FLI1, GATA2, PRELP, KLF5, SFPQ, PAX8, ETV5, TEAD1, RAX, STRC, NFIA, COL11A1, MMP13, CDK6, DIO3, FZD1, HOXD1, BORCS8-MEF2B, VKORC1, HCN1, FOXJ1, PHOSPHO1, PTF1A, ZBTB40, DUOX2, FANCD2, HOXB2, WDR72, CHADL, PSME1, EIF4A3, AHR, CNBD2, ERG, SOX8, ZNF536, NR5A2, ARG1, CC2D1A, HDAC7, EFEMP1, NACC2, TTC9, TSHZ1, ASXL3, NFS1, PAPSS2, IGFBP3, CXXC1, FRAS1, SATB2, THAP11, DAAM1, RBPJL, NFIC, BCL11B, PAX4, LZTS2, TNFAIP3, ARL6, NR1D2, SP5, CHD7, SAFB, HESX1, SGPL1, PSMC4, CNMD, CLTC, RAX2, TOB2, LBX1, HEY2, ITGAX, TNC, GDF7, HPSE, PDGFRB, NUMA1, PPP1R13L, CARF, PHB2, POR, COL1A1, ACHE, ARHGEF19, MYL2, MYPOP, ALOX15B, NPY5R, TFAP2A, AHSG, CTNNA1, TCF7L2, TNMD, CCDC66, SALL1, AMER1, AKT3, CCR1, PPARD, CPE, GRHL2, NDRG4, POU2F1, ZIC1, SOX17, TIPARP, KLHL3, NEUROD1, NKX2-8, EBF3, ABI1, RANBP3L, RRAS2, PML, CRB2, COCH, LIF, FREM1, POU1F1, CPB2, BSX, CREB3L1, PSMD2, MSN, FZD5, ANKRD11, SUN1, BTBD7, COL14A1, MBD3, MYO5A, MYCN, MYOC, RFX5, AEBP2, S1PR1, KIAA1217, PSMC2, SHH, GPM6B, SIX6, CD34, MMP9, PPARG, KDM6A, OXCT1, GPC4, REST, GJB6, GAS1, FHL1, TLL1, TGFBI, E2F4, SLC25A25, PAM, DVL1, MYH7, NAGLU, FUBP3, EPHB2, MUSTN1, AR, TFE3, HDAC6, GPLD1, PTPRC, FOXC2, MTHFD1L, ROM1, ANKRD1, CITED2, HOXC5, PTCH1, AKNA, SIX5, FOXQ1, ZNF22, NR6A1, FOXN4, HOXB7, SNX19, KDF1, TLE5, GATA6, NR1D1, ENG, PTPRM, CCN1, BMAL2, TGFB3, LOXL2, ZHX3, ABI2, HDAC4, TRIM16, CREBBP, RBMX, CYTL1, AAR2, POU4F2, COL3A1, BTRC, ROR2, POU2F3, NRP2, JUND, TCFL5, MBL2, MZF1, MED8, UFL1, DYNLRB1, ESR1, CMKLR1, ARNT2, GSX2, PATZ1, TMEM176B, SPIC, PAX3, SERP1, SOS1, HOXC6, ANKH, WNT3A, PRKRA, TREH, TIAM1, NRP1, MATN2, TCF7, PTK2, EZH2, PSMD12, NR3C1, NKX2-2, CRKL, ADAMTS12, SMAD1, EFNB2, CBFB, CYP24A1, SYNPO2L, GNA11, KLK4, PROP1, GLI3, RYR2, FOXI1, GCNT3, PSMA8, TOB1, IRX5, BHLHE40, ZMPSTE24, KLF13, ZFPM2, SSUH2, MYO15A, BBS4, CLEC11A, RDH14, DYM, BCL2L11, HTRA1, KLF7, LEF1, SERPINB7, HOXA13, PTK2B, CEBPE, DYNC2I1, SHANK1, SIX3, DEAF1, ITGA6, ADGRV1, HDAC1, CRYGB, LITAF, POLB, TRIOBP, SOD1, PHACTR4, SFTPB, SMURF2, PDX1, COL6A1, VEGFA, RARA, PSMC6, WT1, FGFR2, RPS6KA3, BCAP29, WNT10A, ST18, SLC6A4, TBX1, NTRK2, SERPINH1, PSMB1, FOXK2, KRT2, DMRT2, ATF3, PLXNA1, TRIP11, ZNF219, HOXA7, SKI, ZEB1, MYB, FBN1, ZFP42, ALX1, NBR1, TGM2, HAND2, MYOG, PSEN1, ACD, MPIG6B, ETS2, EMX1, CTSK, NFYA, AREG, GFRA4, GPR4, ATF4, HAPLN3, SMARCD3, RFX7, FASLG, TFAP4, CDX1, ZNF395, HOXD12, SIRT1, CCN2, MYBPC2, PSMB9, PIM1, JUNB, INHA, RFX1, RBM12, SKIL, PAX2, ADAMTS5, TDRD7, ITGA2, SELENOM, TIMP1, PRKX, GATA1, KREMEN2, XYLT1, DYRK1B, FAT1, SOBP, PGR, NODAL, EXT2, HSF5, HOXD13, NHERF1, PPARGC1B, BAK1, SETDB2, MEOX1, SBDS, HNF4A, LRP5, SAV1, NAB2, NHLH2, SCN5A, CSF1R, NKX6-3, HOXD8, HSF2, ALX3, NEUROD2, ADAMTS4, GZF1, EGLN1, NRL, PIK3R1, FKBP1A, DHH, EPB41L1, LTF, MMP2, SPRY2, BOC, KIT, PHOX2B, MBTD1, YY1, VANGL2, FOXD1, CITED1, COL12A1, YBX1, LEP, NFATC1, EMX2, BMP10, ARSL, DSPP, CYP7B1, SOX11, MAFF, SMARCE1, CFLAR, OSR1, DLC1, FAM20C, LIMS2, CELSR1, NFKB2, PSMD9, RGN, MAZ, UFD1, MYLK2, ATF6, FZD4, IRX1, NR2F1, CREB1, TMEM64, ROMO1, CRY1, KREMEN1, CDH2, SFRP2, TIFAB, SAPCD2, PKP2, NCOA6, TCOF1, FOXF2, TBC1D20, SOX10, HOXC13, SFRP4, TBL1XR1, BGLAP, GATAD2B, CHRDL1, ATP5F1B, NF1, SRC, CTNNB1, TNNI1, RREB1, GDF3, TTN, NPY1R, TPM1, ID2, NRF1, HGF, CCL11, HEMGN, SEC24B, TRAPPC2, GHRL, GNAS, SLIT2, BMP7, PALB2, LAMA1, CCDC47, NPR2, RYK, COL20A1, SPP1, FOSL2, CHRD, MAPK3, BMAL1, LRRC17, BCOR, TFAP2C, ARID3B, TGFBR1, ADGRG6, GABPA, MYLK, CSF3R, HSF1, DSP, FEZF2, WNT9A, SIGLEC15, HMX3, PSMB11, LRRFIP1, KDM6B, RFX4, PSME3, FBXW7, TBX3, TGFBR3, HYAL2, MYOD1, SEMA6A, HRAS, DGAT2, SRD5A1, WWOX, NPR3, CSF1, SCRT2, SMPD3, CLEC3A, SLC40A1, TMEM119, RSPO2, RS1, PLEKHA1, COL6A2, BMP3, RUNX2, TAPT1, DHRS3, EED, PDLIM7, TMEM79, LAMA5, KCNQ4, CALCA, KDM2B, GNAT1, MEIS2, ELK4, SULF2, NTN1, ATP6V0A4, DLL1, SYCP2, MIB1, NOTCH2, NKX2-4, MAFK, TBXT, PITX2, PSMD1, FBXW4, STAT6, ZNF750, SP7, ZIC3, IL7, ALOX15, SULT2B1, MSGN1, CELA1, PER1, ZNF281, RBP4, ARID1A, ODAPH, PSMC3, E2F3, PAM16, GDF6, YAP1, SRGN, LCTL, DLX1, KRAS, SOX4, FST, COL7A1, DLL3, ELK3, ASCL1, CCM2L, IRF9, ASPN, MFAP2, ACTA2, MBD2, ID4, CPNE1, OSTF1, MRC2, NR1H3, FOXC1, TNFRSF11B, KRT10, SP1, DLG5, ACVR2A, AP2M1, KIF26B, ECM1, ATF2, PLXNB1, PRICKLE1, BBS7, FLRT2, MYC, ANKRD6, MN1, TEK, FJX1, NKX2-3, E2F1, FOXP2, FGF8, MMP24, FOXE3, RPGRIP1, MYOCD, DGCR2, DLX5, SH3PXD2B, SMAD7, SIX2, EXT1, PENK, PSMB8, FAM20A, CERT1, STRA6, POU2F2, FOS, DCHS1, ATP6V1B1, HNRNPC, IL17F, GSC, SCN10A, BCL2, PSMC5, EDAR, TP63, TNNT2, ETV7, MACROH2A1, ACVR2B, FAT4, HEXB, GCNT1, IRF1, RSL1D1, HELT, ENAM, GLI1, BATF, SOX2, RPE65, NKX1-2, TMEM100, SPAG4, TENM3, OBSL1, MXD1, IGF2, LHX8, GMNN, PDGFC, SNAI3, UBB, HOXB3, MATN4, AACS, TOX2, STAT1, PAPSS1, ZNF639, SMAD3, NOCT, ZFAND5, BMPR1B, MYBL1, KLF1, DNMT3A, GH1, PAPPA2, MAGED1, NKD1, HEY1, TBX2, NR1H2, RING1, FGF18, GNAT2, ALDH1A2, CEBPA, PRDM4, NOS3, MYBPC3, HAS2, HMX2, PSMA1, CAV1, GCFC2, HCCS, MITF, ZBTB17, COL2A1, CTSH, PCSK5, NAB1, FOXN3, THRB, CDH11, KCNIP3, ALX4, STX2, ASH1L, PTGER4, HOXA11, BMPR2, VIT, SFN, TRPV4, PITX1, MEN1, SCAND1, PDGFD, TCF4, ATP7A, USH1C, RBPMS2, GREM1, RASSF2, IL6, ELF3, CTSZ, FSTL3, SEMA3C, PSMA4, STK40, E2F2, SMARCD2, IFT172, FOXA1, MBTPS2, NEUROG2, SCIN, SNAI2, WNT9B, NIPBL, WDPCP, BBS2, SMAD2, COL9A1, PARVA, OVOL1, NOG, CD44, VENTX, PBX1, WNT3, TYROBP, BCR, MESP1, FUZ, SPNS2, MKS1, WWTR1, ZFHX2, HEYL, CLRN1, MAFA, THAP1, TAL1, ABR, PTCH2, VANGL1, GPR68, BCAN, SEMA7A, PRKCI, WNT11, TFCP2, JDP2, TSKU, VSX1, BMP8B, TMED2, MYBPC1, TRPC4AP, PLS3, RFX8, NFATC4, PLAAT3, IL6ST, RORA, SPI1, CDK9, MTOR, MFRP, IL20, TRIM45, SMAD6, ETV1, ADAMTS1, HNRNPK, PHF20, TCF3, TOP1, APLP1, MTF1, PHEX, DAB2, FZD7, ASCL2, TLX1, NECTIN1, SLIT1, ELF4, ADM, TLE1, TLE2, PROX2, NRG3, ARL13B, AKT1, COL18A1, ASGR2, SCARA3, CASR, SORT1, CEBPD, AGT, PHLDA2, NFAT5, SMURF1, ADAMTS16, TCAP, BRAF, GDPD2, ETS1, PLAG1, PIK3CA, GSX1, PRKACA, GNG5, EBF2, ANXA6, UCHL5, CIART, MSX2, ITGA11, PSMD8, LRPAP1, GRK2, INHBA, NKX3-1, MEOX2, SOX5, FOLR1, ANO6, IRF8, EN1, FIGNL1, E2F8, NFIB, PPARA, LHX2, NFATC2, CEACAM1, MIXL1, HIPK2, EXOC4, HAND1, GREB1L, CARM1, TOX3, MLLT3, FOSL1, CA2, ZFHX4, EDEM2, CTHRC1, PSMD7, ZMIZ1, PSMA5, PKD2, PSMB5, INSIG1, SUFU, INSIG2, NTN4, CHRDL2, SLC35D1, COL19A1, TRPS1, WNT5B, RHOA, NCOA2, TBX19, SYK, FZD6, ACVR1, LRRK1, CUL1, TAB1, IFT52, HOXC11, SULF1, FGR, TBX15, RARG, GCM1, PAX1, PRDM15, CEMP1, BMP4, ATP6AP1, KLF10, USP1, ZNF202, EIF6, SMOC1, TSPAN12, WNT7A, HOXA5, RAB33B, ITGA8, WHRN, DLX6, BMP6, CHD2, ADARB1, PROX1, DDX21, DMRT3, DLX4, SUZ12, INSM1, CABP4, PIP4K2A, HSF4, DHX9, TFAP2E, HDAC5, MSX1, DDIT3, TP53, RSPO3, TBPL1, TRPM1, HOXA6, CDON, MAPK14, MED1, MYOM3, LNPK, SSBP4, SPART, SLIT3, DVL2, EREG, PRPSAP2, SPARC, LRIG1, TMIE, MYF6, CUX2, CREB3L4, GJA1, LRRK2, TULP1, DNAAF19, FOXP3, PHB1, TUFT1, EPHB1, SMAD4, ZNF277, WDR19, PSMA3, ZHX2, GATA4, ZNF516, IFITM5, GLG1, ACTL6A, IFT80, PTH1R, HNF4G, XBP1, NKX6-2, NOTCH1, ESRRB, OLFM3, ZNF692, CHSY1, PRDM5, DMRT1, FEM1B, CRIP1, ENPP1, PROM1, EGR1, NPNT, PSMD4, MEF2C, LOX, SLC38A10, NKX2-6, CNTF, ADAMTS7, NTF4, LFNG, HPN, MESP2, WFIKKN1, DLL4, PSME2, NFE2, AGO1, ACAN, PLXND1, SLC4A10, WNT4, BATF3, NKX2-5, CHD4, FOSB, ISL1, ELK1, CELSR2, FBN2, GDF5, ZNRF3, SIX4, SP6, THBS3, ACVRL1, NANOG, MMP14, ROBO2, EP300, PKDCC, TGIF1, FOXS1, PPARGC1A, FOXP1, WNT1, COL21A1, ATOH1, ODAM, ZNF668, RBM15, GMEB2, FANCC, RORC, PEX7, OTOR, PSMA7, LUM, E2F7, PRRX1, ACP5, SEMA4D, AP2S1, IGFBP5, PDGFA, FGF4, ASF1A, PDGFB, OTOP1, CC2D1B, FOXH1, PRDM1, CEP290, PIGU, MYBL2, HOXB9, IFT140, MAGI2, SLC26A2, SERPINB5, NR4A2, KLF16, DSCAM, JAG2, PTPN6, DGCR6, ZNF431, HIF1A, SLC39A3, NF2, WNT2, SREBF2, TGFB1, DPF2, KDM5B, ZGPAT, MEGF8, ACTA1, FBXL15, CEBPB, EDN1, BCAR3, ESR2, ITGB8, ATRAID, IFI16, MAPK1, INTU, ALDH1A3, PSMB4, SHANK3, ASXL2, GNAO1, NR4A1, IHH, HOXB8, CRB1, NME2, CDX2, JUN, ACTC1, HTR2B, FOXA2, BMP8A, TPM4, SPRY1, FIGLA, ZFHX3, GTPBP4, NFE2L3, DDX5, HIRA, GATA3, USP3, WNT5A, DKK1, RFNG, MAN2A1, HINFP, HOXB13, UCMA, SLC39A13, TNNC1, TXK, MYOM1, NR4A3, MICAL2, WNK4, LY6H, DDRGK1, HDAC2, PERP, GPC3, CLDN18, SDK1, OTX1, HIPK1, BBX, RPS6KA1, SREBF1, SSBP3, SLC9B2, PRDX1, SPP2, SOSTDC1, CTNNA2, ID3, FGFRL1, STOX1, NKX2-1, CEP250, TBPL2, GDNF, ANXA2, STAT5B, RFX2, IBSP, BMP2K, HAPLN4, ABL1, VDR, ERRFI1, POC1A, SP2, BMPR1A, SOX6, CDSN, TH, FRZB, HMGA2, FGD1, FOXF1, TCF12, BSG, NFATC3, CDKN1C, COL10A1, FGFR3, BPNT2, SNORC, RUNX1, GRHL3, KLHL10, SMYD3, TCF21, LRP4, SERPINE1, BMP5, HOXD9, CDX4, PRKD1, AHI1, HSD17B4, LMO2, WNT10B, EPHB4, MAX, BATF2, RP1, TYMS, NELL1, GSS, FOXG1, PSMB2, MYEF2, CHST11, HOXA4, ACTG2, ACTB, CTCFL, HOXA9, TRIM24, NKX3-2, MATN1, FGF9, TEAD2, HLX, WNT2B, HOXA2, CTCF, MYF5, ACAT1, GAL, HHAT, TP73, NONO, CSRNP1, ADAM15, CLEC3B, TFAP2B, TREX1, MAP1LC3A, NKX6-1, TMEM38B, H2AZ1, CHAD, ISG15, NFYC, UBTF, TGFB2, CCDC40, STC1, TBX20, CREB3L3, EXTL1, NLRC5, PKD1, CTNNBIP1, TBX5, SOX1, FHL2, ETV6, SNRNP200, CAV3, OSTN, PSME4, FZD3, MUC1, AQP5, RUNX3, HOXD4, DAG1, PGF, NR2C2, TOPORS, ZNF148, DNAJC13, RRBP1, IARS1, SLC44A4, EGR2, NLE1, SOST, FOXL2, DCANP1, FGF7, PSMA2, EIF2AK3, PAXIP1, NRIP1, MYOM2, SFRP1, SIRT6, ZBTB7B, IRX2, UQCC1, LRP2, AQP3, INSR, IFT122, PAX9, ALYREF, EVL, CER1, PTN, LGR4, GSK3A, ATP8A2, ID1, MCPH1, NDST1, RPS15, TBP, USH1G, HYAL1, STIL, FGF23, SNAI1, FGF16, PSMF1, FEZF1, NPPC, NR1H4, MYH6, SP3, TACSTD2, MYBBP1A, HOXD11, HHEX, FZD9, PSMB6, ASXL1, FGF1, SHOX2, DDR1, STATH, EVC, PSPC1, AXIN2, IRF3, FLVCR1, CLOCK, NPAS4, ARRDC3, VWA2, PDZD7, COL9A2, SEMA3A, THRA, TCF15, SMO, ADRB2, IFITM1, SND1, HES5, IGF1, COL11A2, SOX9, PSMD13, NFIL3, AJAP1, CREB3, BBS5, RBBP4, POU2AF1, ZNF335, RAC1, INPPL1, HOXC4, PSMC1, HOXD3, LIMD1, NSD1, ACSS2, PSMD14, CNNM4, RFX6, HLTF, MMP20, PSMA6, TBR1, P2RX7, HAPLN1, GRHL1, OSR2, ZBTB16, GGT7, MEGF11, SLC34A1, RFLNB, LHX9, BMP2, GBA1, HEG1, DSCAML1, GBX2, HMGN1, POU4F1, AUTS2, PRKCH, NEK8, AP2A1, PDE6C, COL27A1, OVOL2, EHF, CHI3L1, RAI1, RFLNA, NPY2R, HSPE1, HOXA1, AMBN, E4F1, ERGIC3, WDR48, PTEN, SMARCA4, HOXB4, ITGB4, PARD6A, FGF6, ARRB2, DMP1, MAP2K1, SOX18, RYR1, DDN, MAFB, SLC39A1, TNF, CTC1, MACROH2A2, SDK2, CLDN5, POU3F2, BMP1, ELN, PITX3, HAPLN2, CALB1, HOXA10, PSMD5, PPIB, HOXA3, TRADD, RELA, PSMB7, HES7, CLEC5A, ZKSCAN3, OTX2, KAZALD1, CHRNA9, FOXJ2, MATN3, DMTF1, CDC42, OMD, HHIP, C12orf57, LAMB1, FMN1, TXLNG, DCN, LEFTY1, SYNCRIP, RFX3, IGSF22, TBX4, SHANK2, ALPL, MTHFD1, CDK4, COMP, MINPP1, GPNMB, LRP6, TNN, HES1, AGTR2, UMODL1, TWIST2, AGTPBP1, PAX7, DDR2, KLK5, IRX3, TLE3, NRG1, DLX2, ABLIM1, WDR5, PTPN11, RB1, MEPE, MEX3C, STIM1, KL, CYP26B1, PSMB10, NECTIN3, GATA5, CEBPZ, ZBTB2, GAA, MDM2, SMARCB1, SRSF6, PTK7, RDH10, DLG1, IRF4, PAFAH1B1, MMP16, XIRP2, ERCC2, LHX4, STAT3, HOXC8, TEAD4, MEF2A, VWA1
Column: Supplementary_Tables_Rev_zjae002.xlsx-Table_S4-Unnamed_4

Genes (5): AXIN1, ESR1, CBFB, RUNX1, RSPO3
Column: Supplementary_Tables_Rev_zjae002.xlsx-Table_S5-Unnamed_3; Supplementary_Tables_Rev_zjae002.xlsx-Table_S5-Unnamed_4

Paper: PMC11240160
